Paper: PMC13791809
Source: Rummagene, which extracts columns of genes from supplementary tables. Genes are given as human symbols even where the study used another organism, and not in the table's order.

Column: 12903_2026_9603_MOESM1_ESM.docx-0-Gene_Name
Genes (17): ALPL BAX BCL2 CD68 CXCL8 DSPP GAPDH IL1B IL6 MAP1LC3B MMP8 MYC NLRP3 NUP62 PCNA RIPK3 TNF
